Gene lists read by software from the paper's tables and supplementary files (Rummagene). Names were converted to human gene symbols, whatever the organism studied; row order is not kept.

Genes (9): ATR BLM CDK1 E2F3 GAPDH HIF1A MDM2 NBN RAD50
Column: ol-17-02-1741.nxml--Gene
Caption: was achieved with the human reference gene GAPDH. The primers used are presented in **Table I**  Genes and primers used for reverse transcription-polymerase chain reactionATRRAD50NBNBLMCDK1MDM2HIF1AE2F3GAPDH

Paper: PMC6341838
